Source: Rummagene, which extracts columns of genes from supplementary tables. Genes are given as human symbols even where the study used another organism, and not in the table's order.

Genes (152): ADAD2, ADAMTS12, AGAP5, AK4, ALPK2, ALX4, ANKRD18B, ANLN, ARPC4-TTLL3, B3GNT6, BHLHA15, BRSK2, CABP1, CALB2, CAPN9, CD1C, CD28, CD79A, CDC20, CDC45, CDH23, CDK3, CELF6, CERS3, CHRND, CKM, CLCNKA, CLDN18, COCH, COL11A1, COL24A1, COL8A2, CSF2, DPP10, DTL, EGR4, F8A3, FAM177B, FAM184B, FCER2, FCRL3, FCRL4, FGF3, FGFBP1, FOXA1, FOXB1, GAL3ST2, GDF10, GDNF, GET4, GINS1, GJB6, GOLGA8R, GOLGA8S, GPR20, GPS2, GRIN2C, GSTM2, GUCY2C, H1-5, H3C4, H4C8, HAS1, HBE1, HES2, HHATL, HYPK, IDO1, IL12B, IL12RB2, IRF4, IRX5, KCNJ1, KCNS1, KIF18A, KIF4A, KLHDC7B, KLHL30, LAIR2, LAMB4, LCN6, LHFPL5, LMO3, LPAR5, LRRC15, LRRC55, MATR3, MCM10, MCOLN3, MEMO1, MFSD2A, MIA, MSANTD1, MTCL3, MUC22, MYB, NALF1, NCAPG, NKX3-2, NLGN2, NMRK2, NOMO2, NOMO3, NPIPA5, NRG4, NUF2, OBP2A, PAX2, PEDS1-UBE2V1, PNPLA3, POLN, POLR2F, PPP1R14C, PRAP1, RFX4, RTEL1, RUNX3, RYR2, SCLY, SCUBE3, SERTAD2, SFN, SIT1, SLC1A2, SLC24A3, SLC9A3, SLITRK6, SLX1B, SOX2, SPC24, ST20-MTHFS, STIMATE-MUSTN1, STOML3, TCN1, TECRL, TEN1, TICAM2, TNFRSF13C, TNFSF11, TNP1, TOP3B, TRAT1, UGT1A6, UHRF1, ULBP2, UPK2, VSIG1, VSTM1, WDR88, XIRP1, ZNF488, ZNG1A
Column: aging-14-204221-s001.xls-Supplementary_Table_1-Supplementary_Table_1_The_list_of_identified_differential_genes_in_PDAC
Caption: were identified as the differential ARGs. The details of these genes are shown in **Supplementary Table 1**

Paper: PMC9417234
